Paper: PMC10793200 (part 2 of 2)
Gene lists read by software from the paper's tables and supplementary files (Rummagene). Names were converted to human gene symbols, whatever the organism studied; row order is not kept.

Column: crc-23-0275-s09.xlsx-WikiPathways_ORA-PPAR_signaling_pathway_WP3942
Genes (49): ACLY, ADIPOQ, ANGPTL4, AQP7, BMP1, CEBPA, CEBPD, CFD, CPT2, CYP27A1, EBF1, EGR2, ENO1, EPAS1, FABP4, FADS2, FASN, FRZB, G6PD, GDF10, GOT2, ID3, IGF1, KLF15, KLF2, KLF6, LDHA, LIFR, LIPE, LPL, MMP1, NDN, NR2F1, PAICS, PCK1, PDHB, PDPK1, PGD, PLIN1, PLTP, PPARG, PTGIS, RXRA, SCD, SLC16A3, SLC27A2, SORBS1, SREBF1, TKT

Column: crc-23-0275-s09.xlsx-MSigDB_Hallmarks_ORA-Adipogenesis
Genes (94): ACAT1, ACLY, ADIPOQ, ADIPOR2, AIFM1, ALDH1A1, ALDH2, ALDOA, ANG, ANGPTL4, AOC3, APLP2, AQP7, ARL4A, ATP6AP1, ATP6V0B, ATP6V0C, ATP6V1H, C3, CA4, CACNA1H, CAPN5, CD1D, CDKN2C, CHCHD10, CHST1, CIDEA, CITED2, COL4A1, COL5A1, COQ9, COX6A1, COX6C, CPT2, CXCR4, CYC1, DHCR7, EGFR, ELOVL6, ENO1, ENO2, ENPP2, FABP4, FASN, FKBP4, G0S2, G6PD, GALE, GOT2, GPAM, GPC3, GPD1, GPHN, GPX3, HSPA9, HSPB8, HSPH1, INMT, ISCU, LDHA, LIFR, LIPE, LPL, LTC4S, MET, MRAP, MRPL11, MRPS30, NDUFAB1, NDUFV1, NDUFV2, NOL3, P4HA1, PDHB, PDK4, PEMT, PLOD1, PLOD2, POLR3K, PPARG, SDC1, SDC2, SLC16A3, SLC37A4, SOD1, SORBS1, SPAG4, SPARCL1, TDO2, TGFBI, TKT, UCP2, UGDH, UQCRB

Column: crc-23-0275-s11.xlsx-Gene_names-Gene_Name
Genes (401): ABL1, ACLY, ACSL1, ACSS2, ACTB, ACVRL1, ADAR, AKT1, AKT1S1, AKT2, ALKBH5, AMBRA1, ANXA1, ANXA7, AR, ARAF, ARHGAP45, ARID1A, ASNS, ATG3, ATG4B, ATG5, ATG7, ATM, ATP5F1A, ATP5PD, ATR, ATRX, AURKA, AURKB, AXL, BABAM1, BAD, BAK1, BAP1, BAX, BBC3, BCL2, BCL2A1, BCL2L1, BCL2L11, BECN1, BID, BIRC3, BRAF, BRCA1, BRD4, CA9, CANX, CASP3, CASP7, CASP8, CAV1, CCNB1, CCND1, CCND3, CCNE1, CD274, CD276, CD38, CD44, CD5, CD68, CD74, CDC25C, CDC6, CDH1, CDH2, CDH3, CDK1, CDK9, CDKN1A, CDKN1B, CDKN2A, CDT1, CENPA, CGAS, CHD1L, CHEK1, CHEK2, CIITA, CLDN7, COG3, COL6A1, COPS5, COX4I1, CRABP1, CRABP2, CREB1, CSK, CTNNB1, DAPK1, DAPK2, DDB1, DDR1, DLAT, DNM1L, DNMT1, DPP4, DUSP4, DUSP6, DVL3, DYRK1B, E2F1, EEF2, EEF2K, EGFR, EIF2AK3, EIF4E, EIF4EBP1, EIF4G1, ELK1, ENO1, ENO2, ENY2, EPHA2, ERBB2, ERBB3, ERCC1, ERCC4, ERCC5, ERRFI1, ESR1, ESRRA, ETS1, FABP5, FANCD2, FASN, FGF2, FGFR1, FGFR2, FLCN, FN1, FOXM1, FOXO3, FRS2, FTO, G6PD, GAB2, GATA3, GATA6, GCLC, GCLM, GJA1, GLI1, GLI3, GLS, GLUD1, GRB2, GRB7, GSK3B, GYS1, GZMB, H2AX, H2BC3, H3-4, H3C1, HES1, HIF1A, HK1, HK2, HLA-DQA1, HNRNPK, HSPA1A, HSPA5, HSPA9, HSPB1, HSPD1, HUWE1, IDO1, IGF1R, IGF2BP3, IGFBP2, IL6, INPP4B, INSR, IRF1, IRF3, IRS1, IRS2, ITGA2, ITGB1, JAG1, JAK2, JUN, KAT2A, KDR, KEAP1, KIT, L1CAM, LAD1, LCK, LCN2, LDHA, LIG4, LRP6, LYN, MACC1, MAP2K1, MAP2K2, MAPK14, MAPK7, MAPK8, MAPK9, MAPT, MCL1, MDK, MDM2, MECOM, MET, METTL3, MFN1, MFN2, MIF, MITF, MKNK1, MLANA, MLH1, MLKL, MMP14, MMP2, MR1, MRAP, MS4A1, MSH2, MSH6, MSI2, MT-CO1, MTOR, MTSS1, MUC1, MYC, MYH11, MYH9, NAPSA, NDRG1, NDUFB4, NF2, NFE2L2, NKX2-1, NOTCH1, NOTCH3, NQO1, NR2F2, NR3C1, NRAS, NRG1, PAICS, PAK1, PAK4, PARG, PARK7, PARP1, PAX6, PAX8, PCNA, PDCD1, PDCD4, PDHA1, PDPK1, PEA15, PECAM1, PGM1, PGR, PHGDH, PHLPP1, PIK3CA, PIK3CB, PIK3R1, PIP4K2A, PIP4K2B, PKM, PKMYT1, PLCG1, PLCG2, PLK1, PMEL, PMS2, POLG, POU5F1, PPIF, PRC1, PREX1, PRKAA2, PRKAR1A, PRKCA, PRKCD, PRMT1, PRMT5, PTCH1, PTEN, PTGS2, PTK2, PTK2B, PTPN11, PTPN12, PTPRC, PXN, PYGB, PYGM, RAB11FIP1, RAB25, RAD17, RAD23A, RAD50, RAD51, RAF1, RB1, RBBP8, RBM15, RELA, RHEB, RICTOR, RIPK1, RIPK3, RPA2, RPS6, RPS6KA1, RPS6KB1, RPTOR, RRM1, RRM2, S100A4, SCD, SDHA, SDHB, SERPINE1, SFRP1, SGK1, SGK3, SHC1, SIRPA, SLC16A3, SLC1A5, SLFN11, SMAD1, SMAD3, SMAD4, SOD1, SOD2, SOX17, SOX2, SOX7, SRC, SRSF1, STAT1, STAT3, STAT5A, STING1, STMN1, SYK, SYP, TACSTD2, TFAM, TFRC, TGM2, TIGAR, TNFRSF12A, TNFRSF4, TP53, TP53BP1, TRAP1, TRIM24, TRIM25, TRIM28, TRIP13, TSC1, TSC2, TUBA4A, TUFM, TWIST1, TYRO3, UBAC1, ULK1, UQCRC2, UVRAG, VASP, VAV1, VCL, VDAC1, VHL, VTCN1, WEE1, WIPI1, WIPI2, WTAP, WWTR1, XBP1, XIAP, XPA, XRCC1, YAP1, YBX1, YES1, YTHDF2, YTHDF3, YWHAB, YWHAE, YWHAZ, ZAP70, ZEB1

Column: crc-23-0275-s11.xlsx-Gene_names-Gene_Name_1
Genes (420): ABL1, ACACA, ACACB, ACLY, ACSL1, ACSS2, ACTB, ACVRL1, ADAR, AKT1, AKT1S1, AKT2, AKT3, ALKBH5, AMBRA1, ANXA1, ANXA7, AR, ARAF, ARHGAP45, ARID1A, ASNS, ATG3, ATG4B, ATG5, ATG7, ATM, ATP5F1A, ATP5PD, ATR, ATRX, AURKA, AURKB, AURKC, AXL, BABAM1, BAD, BAK1, BAP1, BAX, BBC3, BCL2, BCL2A1, BCL2L1, BCL2L11, BECN1, BID, BIRC3, BRAF, BRCA1, BRD4, CA9, CANX, CASP3, CASP7, CASP8, CAV1, CCNB1, CCND1, CCND3, CCNE1, CD274, CD276, CD38, CD44, CD5, CD68, CD74, CDC25C, CDC42, CDC6, CDH1, CDH2, CDH3, CDK1, CDK3, CDK9, CDKN1A, CDKN1B, CDKN2A, CDT1, CENPA, CGAS, CHD1L, CHEK1, CHEK2, CIITA, CLDN7, COG3, COL6A1, COPS5, COX4I1, CRABP1, CRABP2, CREB1, CSK, CTNNB1, DAPK1, DAPK2, DDB1, DDR1, DLAT, DNM1L, DNMT1, DPP4, DUSP4, DUSP6, DVL3, DYRK1B, E2F1, EEF2, EEF2K, EGFR, EIF2AK3, EIF4E, EIF4EBP1, EIF4G1, ELK1, ENO1, ENO2, ENY2, EPHA2, ERBB2, ERBB3, ERCC1, ERCC4, ERCC5, ERRFI1, ESR1, ESRRA, ETS1, FABP5, FANCD2, FASN, FGF2, FGFR1, FGFR2, FLCN, FN1, FOXM1, FOXO3, FRS2, FTO, G6PD, GAB2, GATA3, GATA6, GCLC, GCLM, GJA1, GLI1, GLI3, GLS, GLUD1, GRB2, GRB7, GSK3A, GSK3B, GYS1, GZMB, H2AX, H2BC3, H3-4, H3C1, HES1, HIF1A, HK1, HK2, HLA-DQA1, HNRNPK, HSPA1A, HSPA5, HSPA9, HSPB1, HSPD1, HUWE1, IDO1, IGF1R, IGF2BP3, IGFBP2, IL6, INPP4B, INSR, IRF1, IRF3, IRS1, IRS2, ITGA2, ITGB1, JAG1, JAK2, JUN, KAT2A, KDR, KEAP1, KIT, L1CAM, LAD1, LCK, LCN2, LDHA, LIG4, LRP6, LYN, MACC1, MAP1LC3A, MAP2K1, MAP2K2, MAPK1, MAPK11, MAPK12, MAPK14, MAPK3, MAPK7, MAPK8, MAPK9, MAPT, MCL1, MDK, MDM2, MECOM, MET, METTL3, MFN1, MFN2, MIF, MITF, MKNK1, MLANA, MLH1, MLKL, MMP14, MMP2, MR1, MRAP, MS4A1, MSH2, MSH6, MSI2, MT-CO1, MTOR, MTSS1, MUC1, MYC, MYH11, MYH9, NAPSA, NDRG1, NDUFB4, NF2, NFE2L2, NKX2-1, NOTCH1, NOTCH3, NQO1, NR2F2, NR3C1, NRAS, NRG1, PAICS, PAK1, PAK3, PAK4, PAK6, PARG, PARK7, PARP1, PAX6, PAX8, PCNA, PDCD1, PDCD4, PDHA1, PDPK1, PEA15, PECAM1, PGM1, PGR, PHGDH, PHLPP1, PIK3CA, PIK3CB, PIK3R1, PIP4K2A, PIP4K2B, PKM, PKMYT1, PLCG1, PLCG2, PLK1, PMEL, PMS2, POLG, POU5F1, PPIF, PRC1, PREX1, PRKAA1, PRKAA2, PRKAR1A, PRKCA, PRKCB, PRKCD, PRMT1, PRMT5, PTCH1, PTEN, PTGS2, PTK2, PTK2B, PTPN11, PTPN12, PTPRC, PXN, PYGB, PYGM, RAB11A, RAB11FIP1, RAB25, RAD17, RAD23A, RAD50, RAD51, RAF1, RB1, RBBP8, RBM15, RELA, RHEB, RICTOR, RIPK1, RIPK3, RPA2, RPS6, RPS6KA1, RPS6KA2, RPS6KB1, RPTOR, RRM1, RRM2, S100A4, SCD, SDHA, SDHB, SERPINE1, SFRP1, SGK1, SGK3, SHC1, SIRPA, SLC16A3, SLC1A5, SLFN11, SMAD1, SMAD3, SMAD4, SOD1, SOD2, SOX17, SOX2, SOX7, SRC, SRSF1, STAT1, STAT3, STAT5A, STING1, STMN1, SYK, SYP, TACSTD2, TEAD1, TFAM, TFRC, TGM2, TIGAR, TNFRSF12A, TNFRSF4, TP53, TP53BP1, TRAP1, TRIM24, TRIM25, TRIM28, TRIP13, TSC1, TSC2, TUBA4A, TUFM, TWIST1, TYRO3, UBAC1, ULK1, UQCRC2, UVRAG, VASP, VAV1, VCL, VDAC1, VHL, VTCN1, WEE1, WIPI1, WIPI2, WTAP, WWTR1, XBP1, XIAP, XPA, XRCC1, YAP1, YBX1, YES1, YTHDF2, YTHDF3, YWHAB, YWHAE, YWHAZ, ZAP70, ZEB1

Column: crc-23-0275-s11.xlsx-Full_dataset_S2N_z-scores-Unnamed_1
Genes (184): ABL1, AKT1, AKT2, AR, ARHGAP45, ARID1A, ATM, AURKB, AURKC, BABAM1, BAD, BBC3, BCL2L11, BIRC3, BRAF, BRCA1, CANX, CASP3, CASP7, CASP8, CAV1, CCNE1, CD5, CDC6, CDK1, CDK9, CDKN1B, CDKN2A, CDT1, CHD1L, CHEK1, CHEK2, CRABP2, CREB1, CTNNB1, DDB1, DDR1, DUSP4, DVL3, DYRK1B, EEF2K, EGFR, EIF4EBP1, ENO1, ENO2, EPHA2, ERBB2, ERBB3, ERCC4, ETS1, FANCD2, FGFR2, FN1, FOXO3, FTO, G6PD, GAB2, GJA1, GLUD1, GRB2, GSK3A, GSK3B, GYS1, GZMB, H2AX, H2BC3, H3C1, HIF1A, HK1, HK2, HSPA1A, HSPA9, HSPB1, HSPD1, HUWE1, IGF1R, IGFBP2, IL6, INPP4B, INSR, IRF1, IRF3, ITGA2, ITGB1, JAG1, JAK2, KDR, KIT, LCK, LRP6, MAPK1, MAPK14, MAPK3, MCL1, METTL3, MFN1, MIF, MLH1, MLKL, MR1, MSH6, MSI2, MTOR, MYH11, MYH9, NFE2L2, NOTCH1, NQO1, NR3C1, PAK1, PAK6, PARG, PARK7, PAX6, PDCD4, PDPK1, PEA15, PECAM1, PGM1, PHGDH, PIK3CA, PIK3CB, PIK3R1, PKM, PKMYT1, PLCG1, PLCG2, PMS2, POLG, POU5F1, PPIF, PRC1, PREX1, PRKAA1, PRKAA2, PRKAR1A, PRKCA, PRMT1, PRMT5, PTPRC, PYGB, PYGM, RAB11FIP1, RAD23A, RAF1, RB1, RBBP8, RELA, RHEB, RPA2, RPS6KA1, RPS6KA2, RPTOR, SDHA, SDHB, SERPINE1, SGK1, SGK3, SOX7, STAT1, STAT3, STING1, SYP, TEAD1, TFAM, TNFRSF12A, TNFRSF4, TP53, TRAP1, TRIM28, TUFM, TYRO3, UVRAG, VASP, VAV1, WIPI1, WIPI2, XBP1, XIAP, XPA, XRCC1, YTHDF3, YWHAZ, ZAP70

Column: crc-23-0275-s11.xlsx-Full_Var_STRING_clusters-protein_name
Genes (52): ABL1, AKT2, BBC3, BCL2L11, BIRC3, CASP3, CASP7, CASP8, CD5, CTNNB1, DUSP4, EGFR, EPHA2, ERBB3, ETS1, FGFR2, FOXO3, GZMB, HIF1A, IL6, INPP4B, IRF1, IRF3, ITGA2, ITGB1, JAG1, JAK2, LCK, MAPK14, MCL1, MLKL, NOTCH1, PECAM1, PIK3CB, PIK3R1, PLCG2, PREX1, PRKAA1, PRKAA2, PTPRC, RAF1, RELA, RPTOR, SERPINE1, SGK1, SGK3, STAT1, STAT3, TNFRSF12A, VASP, XIAP, ZAP70

Column: crc-23-0275-s11.xlsx-Full_Var_STRING_clusters-Unnamed_5
Genes (55): ABL1, AKT2, BBC3, BCL2L11, BIRC3, C2, C3, C4A, CASP3, CASP7, CASP8, CD5, CTNNB1, DUSP4, EGFR, EPHA2, ERBB3, ETS1, FGFR2, FOXO3, GZMB, HIF1A, IL6, INPP4B, IRF1, IRF3, ITGA2, ITGB1, JAG1, JAK2, LCK, MAPK14, MCL1, MLKL, NOTCH1, PECAM1, PIK3CB, PIK3R1, PLCG2, PREX1, PRKAA1, PRKAA2, PTPRC, RAF1, RELA, RPTOR, SERPINE1, SGK1, SGK3, STAT1, STAT3, TNFRSF12A, VASP, XIAP, ZAP70

Column: crc-23-0275-s11.xlsx-Full_WT_STRING_clusters-protein_name
Genes (71): AKT1, AKT2, AR, ARID1A, BABAM1, BAD, BRAF, CANX, CDC6, CDK9, CDKN1B, CDKN2A, CHD1L, CHEK1, CHEK2, CREB1, EEF2K, EIF4EBP1, ENO1, ENO2, ERBB2, FOXO3, GAB2, GJA1, GYS1, HK1, HK2, HSPA9, HSPB1, HSPD1, IGF1R, IGFBP2, KIT, MAPK1, MAPK3, MFN1, MIF, MLH1, MSH6, NQO1, NR3C1, PAK1, PAK6, PARK7, PDPK1, PEA15, PGM1, PHGDH, PIK3CA, PKM, PMS2, PPIF, PRKAR1A, PRKCA, PRMT1, PRMT5, PYGM, RAD23A, RB1, RHEB, RPA2, SDHA, SDHB, SYP, TFAM, TP53, TRAP1, TRIM28, TUFM, XRCC1, YWHAZ

Column: crc-23-0275-s11.xlsx-Full_WT_STRING_clusters-Unnamed_5
Genes (75): AKT1, AKT2, AR, ARID1A, BABAM1, BAD, BRAF, C2, C3, C4A, C5, CANX, CDC6, CDK9, CDKN1B, CDKN2A, CHD1L, CHEK1, CHEK2, CREB1, EEF2K, EIF4EBP1, ENO1, ENO2, ERBB2, FOXO3, GAB2, GJA1, GYS1, HK1, HK2, HSPA9, HSPB1, HSPD1, IGF1R, IGFBP2, KIT, MAPK1, MAPK3, MFN1, MIF, MLH1, MSH6, NQO1, NR3C1, PAK1, PAK6, PARK7, PDPK1, PEA15, PGM1, PHGDH, PIK3CA, PKM, PMS2, PPIF, PRKAR1A, PRKCA, PRMT1, PRMT5, PYGM, RAD23A, RB1, RHEB, RPA2, SDHA, SDHB, SYP, TFAM, TP53, TRAP1, TRIM28, TUFM, XRCC1, YWHAZ

Column: crc-23-0275-s11.xlsx-Stage_I_Endom_S2N_z-scores-Unnamed_1
Genes (177): ABL1, ACACA, ACACB, ACLY, ACSL1, ACSS2, AKT3, ALKBH5, ANXA7, AR, ARHGAP45, ASNS, ATG5, ATG7, ATP5F1A, ATR, ATRX, AURKB, BAX, BCL2, BCL2L1, BCL2L11, BID, BRCA1, BRD4, CANX, CASP3, CASP7, CASP8, CCNB1, CCND3, CD276, CD44, CD74, CDC25C, CDC42, CDK1, CDK3, CHEK2, COL6A1, CRABP2, CREB1, CSK, DNM1L, DNMT1, DUSP4, E2F1, EGFR, EIF2AK3, EIF4EBP1, ENO1, ENO2, ERBB2, ERCC1, ERCC4, ERCC5, ESRRA, FANCD2, FASN, FGF2, FLCN, FOXM1, GATA3, GLI1, GRB7, GZMB, H2BC3, HK1, HNRNPK, HSPA9, HSPD1, IGFBP2, IRF1, IRF3, IRS1, ITGA2, JAG1, JAK2, KAT2A, KDR, KIT, MAP2K2, MAPK1, MAPK11, MAPK14, MAPK7, MDM2, METTL3, MIF, MITF, MKNK1, MLH1, MMP14, MMP2, MS4A1, MSH2, MTOR, MTSS1, MYC, MYH9, NAPSA, NDUFB4, NKX2-1, NQO1, PARK7, PARP1, PAX6, PDCD1, PEA15, PGM1, PHLPP1, PKM, PKMYT1, PLCG1, PLCG2, PLK1, POLG, POU5F1, PREX1, PRKAA1, PRKAR1A, PRKCA, PRKCD, PRMT5, PTEN, PTGS2, PTK2, PTK2B, PTPRC, PXN, PYGM, RAD50, RAD51, RB1, RBM15, RICTOR, RIPK3, RPS6, RPS6KA1, RPS6KA2, S100A4, SDHB, SFRP1, SLC16A3, SLC1A5, SMAD3, SOD2, SOX17, SOX2, SRC, SRSF1, STAT1, STAT3, STING1, STMN1, SYK, TGM2, TIGAR, TNFRSF12A, TP53BP1, TRIM25, TSC2, TUBA4A, TYRO3, UBAC1, VAV1, VTCN1, WEE1, WIPI1, WTAP, WWTR1, XRCC1, YAP1, YBX1, YWHAB, YWHAZ, ZAP70

Column: crc-23-0275-s11.xlsx-SIE_STRING_clusters-Unnamed_1
Genes (25): ACACA, ACACB, ACLY, ACSS2, ATG5, ENO1, ENO2, FASN, FLCN, HK1, MTOR, PGM1, PKM, PREX1, PRKAA1, PTEN, PYGM, RICTOR, RIPK3, RPS6, RPS6KA1, RPS6KA2, SLC16A3, TIGAR, TSC2
